Paper: PMC10849903
Source: Rummagene, which extracts columns of genes from supplementary tables. Genes are given as human symbols even where the study used another organism, and not in the table's order.

Column: copd-19-363.nxml-Table_2-Gene_Name
Genes (10): CPNE1, FGD4, NDUFV2, PANK2, SIPA1L3, SLC30A5, SQSTM1, TXNRD1, URB1, WWC2

Column: copd-19-363.nxml-Table_3-Gene_Name
Genes (10): ARHGAP10, CEP128, COG2, EVI5, LCLAT1, MAP3K1, NEK4, PHF3, PICALM, ZBTB38
